Gene lists read by software from the paper's tables and supplementary files (Rummagene). Names were converted to human gene symbols, whatever the organism studied; row order is not kept.

Genes (20): BCL2, UBB, SRC, TNF, CTNNB1, UBA52, STAT3, UBC, RPS27A, EGFR, AKT1, MAPK3, TP53, MYC, HSP90AA1, PTEN, JUN, HSP90AB1, GAPDH, ACTB
Column: fnut-12-1685349.nxml-Table_2-Node

Genes (20): PIK3R1, CTNNB1, AKT1, ERBB2, GSK3B, JUN, EGF, PTK2, CDC42, RHOA, EGFR, HSP90AA1, KRAS, GRB2, SRC, ACTB, STAT3, FN1, CD44, GAPDH
Column: fnut-12-1685349.nxml-Table_2-Node_1

Genes (20): CCND1, EP300, CHEK1, BRCA1, CDK1, ATM, CDKN2A, CCNA1, TP53, H4C6, HDAC1, H3-3B, MYC, CDK2, PTEN, PLK1, CYCS, BCL2, CCNB1, CCNA2
Column: fnut-12-1685349.nxml-Table_2-Node_2

Genes (20): UBA52, HSPA5, BIRC3, VCP, UBE2N, TNF, TRAF2, TRAF3, UBC, IL1B, TRAF6, BIRC2, RPS27A, IL6, NFKBIA, IKBKG, PRKN, UBB, SNCA, NFKB1
Column: fnut-12-1685349.nxml-Table_2-Node_3

Paper: PMC12574709
